Paper: PMC7048313 (part 1 of 4)
Gene lists read by software from the paper's tables and supplementary files (Rummagene). Names were converted to human gene symbols, whatever the organism studied; row order is not kept.

Column: pcbi.1007652.s003.xlsx-Communities2017_pagetitles-TNNI3
Caption: Table containing computed PageRanks of Wikipedia protein pages within the reduced network, definitions of hidden protein connection communities.(XLSX)  Click here for additional data file
Genes (184): ADAM9, HOMER2, UBA5, TRIM32, STX8, HNRNPAB, TGFBR3, ILF3, MYF6, EIF2B2, MAPK8, PCM1, NFE2L3, COPG1, SCN2A, RAB11FIP2, PINX1, EXOC8, DOK2, SLC27A5, ARAF, BIRC7, TRPM2, ADH6, ACACB, BIN1, MEF2C, FLOT1, PTCH1, C1QL1, STARD10, RBBP4, GIT1, UNC13D, VIPR2, IKBKG, PPP2R3A, MICAL1, NBPF10, NXF1, MYOM2, S100A9, NFKB1, HSPB2, IRAK2, GOLGA2, PRKAR1A, C5AR2, CDKN2B, MECP2, DDX20, SAP130, FABP5, PRKCQ, STUB1, RGS6, DUX4, CDON, ACKR5, BIRC6, DLX1, EIF4A1, PTK7, CYP1A2, VAPA, CTBP2, XPA, SCNN1B, PRDX3, BCL11B, PTBP2, CENPF, TSG101, PBRM1, BLOC1S1, MSRB1, FIS1, GTF2H1, STXBP1, ITIH2, POLR2L, MED12, GFI1, RUNX1, LIG4, SLC1A1, AXIN2, RAPSN, ATF4, TBX22, VPS35, CIZ1, WASF1, SOX18, MAP3K12, PNKP, SNTB1, MAPRE1, OFD1, FZD7, PTPRN, DMBT1, MMAA, LIN7B, TNFSF10, FGF18, FBLN5, SRPK1, SLCO1B3, NFASC, TAC3, SLC51A, RGS17, HEY2, CSNK2A2, GNAI3, TRADD, HIKESHI, FLT4, BMAL1, SRSF3, PALM, SUV39H1, PRNP, CRADD, KCNMB1, CLDN3, PRC1, FOXO4, SCN5A, NOX1, ANK1, CENPA, BCLAF1, CRTC2, ARHGEF25, RALA, MED1, SKP1, RAB7A, EIF3G, IRF9, INPP4B, ACP2, RHAG, PADI3, CYP4F2, RCL1, RRAD, SOCS2, PPP1R3C, POLE3, RSPO1, MAGI2, STAT2, LMTK2, KLRK1, HLTF, DDB1, ZNF148, RAPGEF4, MUS81, ALX1, MMP14, CDC20, SMYD3, ERGIC3, CRIP2, PSMC2, ATP7A, SLC2A1, SMUG1, QDPR, ARF1, FANCB, RASD1, ABCD2, RP9, ELK4, BMPR1A, KLC2, CSRP3, LYNX1, RANBP2

Column: pcbi.1007652.s003.xlsx-Communities2017_pagetitles-TRPC1
Caption: Table containing computed PageRanks of Wikipedia protein pages within the reduced network, definitions of hidden protein connection communities.(XLSX)  Click here for additional data file
Genes (168): GAPVD1, CYFIP1, CEP135, UTP6, MYD88, SRSF6, PADI1, EIF3L, ADAMTS1, MYLIP, PFN2, ARHGAP26, CCN2, CLCN7, PICK1, ACVR2B, DTNA, CHD4, EIF2S3, SLC5A1, KLF5, REC8, NFATC2, MAP2K2, VAC14, UPF2, SKAP1, USP33, ETS2, DVL2, PDE4D, SCNN1A, SCN3A, MYF5, COASY, CAVIN1, KCNJ3, DYNLT3, MSX1, CCN1, MEF2B, FBXW7, POU5F1, CBX3, STAT5B, PDE6G, POLD3, GOPC, KIFAP3, RAPGEF1, HCN4, RNF31, MMADHC, IFT81, NEDD8, RELB, NFE2L1, SEC63, CARF, ADH1C, PALB2, TIMP1, NAE1, BCL2L14, PREX1, PEX16, S100A13, NOX5, FLNA, TFAM, PRKAB2, STARD13, FZD3, ALAS2, GRB2, SOX2, BUB1B, UBE2K, RALB, EGR1, U2AF2, H3C14, MOB4, FADD, DICER1, POLR2F, ARF3, APOBEC1, SMARCD2, SERPINF1, BCL2L12, APLP2, EXOC7, ATP6AP2, HSPB6, GCSH, CYP3A4, NTHL1, TRPM5, PPP1R12B, MCM3, JUNB, NPTX2, GJB2, MED23, IRF4, SNX9, CAMK1, GNB5, CDKN3, VPS28, TAF15, FABP7, SMARCA5, FBXO32, KCND2, CSPG5, SEC23A, AKAP11, PTPRZ1, RAP1A, RACGAP1, GATA2, EPB41, BRD7, PSMC3, NEU4, ATOH1, DOT1L, CTCFL, SUFU, CLASP1, KPNB1, MYL2, ALDH16A1, SH2B1, CARD14, CHL1, TFEB, SLC34A3, FOXH1, SLC1A4, CLOCK, RAD51, MEX3D, SLC39A7, ATF1, RUNX1T1, PLXNB3, BTG4, TRAF5, HDAC1, CASK, KDELR1, ERGIC2, TAP1, ZP4, HBB, ERCC5, DDB2, FMR1, SPRED3, PTK2, BLOC1S5, MYO5A, DCP2, NCOA4, SOCS3

Column: pcbi.1007652.s003.xlsx-Communities2017_pagetitles-HAX1
Caption: Table containing computed PageRanks of Wikipedia protein pages within the reduced network, definitions of hidden protein connection communities.(XLSX)  Click here for additional data file
Genes (199): GPNMB, CYBB, RUNX3, GLI3, EXOC3, POLD2, SH2D3A, GPX4, TAF11, RGS14, CKMT1B, SPTBN5, TIMP4, RBBP5, MUC1, CLIP1, RNF135, AFTPH, MTA1, BNIP2, CYFIP2, SULF1, CDKN2D, COPS2, NPTXR, MMAB, KRAS, FXR2, PRKG1, NOD1, XRCC2, MMP17, GJD2, SNX27, FOSB, PTGES3, EIF4G3, HBD, PRKAG2, POU2F1, FBLN1, WNT7A, CBY1, AMELY, RGS7, GBX2, EIF2B1, NLGN1, BRD4, HMGB1, DOK1, POLR2H, SOX4, SH3GLB2, SGCB, GNAO1, STRAP, S100A10, WIPF1, BRIP1, ATF5, AIMP1, DYNC1H1, SPINK5, RELA, PEX11B, ARFRP1, PDGFC, YWHAB, SH2B2, ADH1A, TPM2, RAD51C, ANK3, MAGI1, IRAK4, MPLKIP, SPRED1, SLC27A2, PDE4B, ALAS1, ABCB5, CELA3B, JAM3, UBA3, TAF1, SRRM1, SNAI2, SFRP4, CD74, OCA2, NEU1, IGSF1, SLPI, SSX2IP, STX4, WNK4, TGS1, KCNJ9, ADAM19, CUL1, GNL3, ITGB4, CRELD1, TRPM8, NDC80, MSH5, UBE2V2, DVL1, SATB1, SCN4A, ACVR2A, SLC1A2, MCM10, IRF2, GPR55, CHD2, CLK1, NCEH1, HCN1, HNRNPD, FOXG1, ERCC1, PTPRA, SIN3A, PCSK7, AKT3, SH2B3, JAG2, ULBP3, ELOB, RRP9, HAND2, RAD52, PIK3R3, TCF12, GAS6, LYPD1, NCKAP1, AP4E1, PPP1R14B, ETV4, RAB5A, NFATC4, XPO1, BCAR3, EHMT2, SEC24C, PLCB3, USF2, KLC3, CDC42, KIF23, KCNMB3, AGO2, TLR2, ACTL6A, CBX1, DDX17, CDKN2A, HDAC8, SETD2, CYP1B1, PEX12, RAD18, ATP6V1C1, PCBD1, TNKS2, SPI1, FREM2, JAM2, STK24, PSMC5, PLXNB1, PRKAR2A, GDF6, SIRT4, ZNF350, ALG13, TECTA, EIF3C, EEA1, PACSIN2, RHBG, GPR84, CACNA2D2, PPP2R5D, STARD7, HLA-E, ACP1, DNM1, CDK2AP1, PLK4, ATG5, CDC73, MIEF1, APOBEC3D, TRAF2, STX11

Column: pcbi.1007652.s003.xlsx-Communities2017_pagetitles-PKD2L1
Caption: Table containing computed PageRanks of Wikipedia protein pages within the reduced network, definitions of hidden protein connection communities.(XLSX)  Click here for additional data file
Genes (187): ANGPTL3, PLXNB2, AP4B1, CIITA, PEX19, CXCL1, GATA3, RUFY1, RMI1, ARF5, ABI2, SYVN1, ERCC4, HSPB8, KLF6, SYTL2, GTF2H5, MLH1, AKT2, ARID1A, HCN2, SFTPA2, UBE2D1, SCNN1G, PPP1R1B, CELA2B, EIF4E2, STAT5A, MOCOS, MLC1, FABP1, PIAS1, PIK3R5, ETS1, GSK3B, GNAI2, SOX6, SUMO3, CHI3L1, PPP1R12A, TIMP2, UBE3A, SAE1, CUL4A, VAMP2, NFE2L2, BAZ1B, CKAP5, RAMP1, TRPV5, FYN, BCL3, RBBP7, XRCC3, HBE1, CLCF1, AP3B1, RBX1, IMMT, USO1, MEF2D, HIF1AN, SPRED2, RGS9, PIGA, ADH5, TRAF3, RBFOX1, PIKFYVE, TBX21, MCM5, CISH, VPS36, WNT4, NEU3, TBC1D4, FANCL, TECTB, SIRT2, HNRNPA0, WDR5, ECT2, STRN3, ELK1, RPTOR, NEFM, APPL1, IRS4, CAPN3, DLL3, ATP6V1D, PTTG1IP, USF1, SELL, SDCCAG8, LMAN1, IRAK1, S100P, SCN1A, BCL9, PDPN, SIM2, CACNG2, FLNB, DLG3, SOS1, CD47, GLI2, NFX1, ANKRD17, CLCNKB, MSRB2, APBB1, IRS1, GRIA4, IGFBP3, LETM1, ATG16L1, GTF2F1, TP53BP1, AKAP12, TRA2B, CEP97, MSR1, POU3F2, VIPR1, APOBEC4, NELFE, E4F1, PLCG1, LGI1, AQP5, EIF2A, KDELR3, CYP20A1, ZEB2, CDKN2C, SMN1, CHAF1B, ZFP36L1, EXOC5, GJA1, RMND5B, ABCD1, IRF3, JPH2, LRSAM1, PCSK6, ERP29, TERF1, DLC1, FRAS1, SYNGAP1, COPS4, PTPRD, BCL2L10, CRMP1, RAB27A, LPAR2, FOXA3, UNC13B, FOSL2, ITGB2, SPTBN1, ADAM15, IL2RB, PER1, CKMT2, TNKS, KLK7, GP1BA, ANGPTL4, UPF1, UTP14A, ATRX, RNPS1, BRD2, GPR18, FBLN2, SGCZ, PSMC1, STXBP5, NRXN1, FTH1, CIP2A, TNK2, MYCL

Column: pcbi.1007652.s003.xlsx-Communities2017_pagetitles-Unnamed_6
Caption: Table containing computed PageRanks of Wikipedia protein pages within the reduced network, definitions of hidden protein connection communities.(XLSX)  Click here for additional data file
Genes (157): PRKCI, MMP2, HNRNPC, NME1, CTBP1, HIF1A, NLRP6, GATA1, GRID1, PRKCB, CLINT1, NEDD4, PLCB2, GDF1, MID1, IL18R1, PTPRE, PPP2R5E, RAMP2, PCSK5, ARFGEF2, SIRT5, HPS6, UBE2I, TCF3, KCTD7, RFC1, UPF3B, POT1, RUNDC3A, NEDD9, SPOP, PCBP1, NOX4, KLF4, PTF1A, ADAM28, MBD3, GP1BB, PEX1, CHAF1A, FANCD2, FGF4, SUPT16H, ADH7, CUL4B, DLG1, RAB14, HAPLN2, KLK6, TP53INP1, RGS4, SNX1, PIK3CG, TAF4, S100B, ENAM, RUNX2, PTX3, TRAF1, KLF2, SCG5, KIRREL3, SRSF9, NOS1AP, EIF2B5, MDC1, ARHGEF4, CELA3A, PLXNA4, TRPV2, TBR1, APOBEC3B, VPS25, UNC5A, S1PR3, MEP1A, MMACHC, PPP1R14C, POU4F1, PSEN1, TRPC3, EIF3H, FABP6, UCHL3, POLR2G, SLC4A8, MRPL28, SRSF2, RASSF5, ARID1B, EXOC4, HSPA1A, SH3BP1, RAD23B, EIF4EBP3, STARD4, KCNJ5, PCBP2, UBE2O, PAX2, CLCNKA, CHD1L, PSMC4, BAG3, PER3, DLX5, FOXP2, SPEN, SOX11, GNA13, CDKL5, AKAP1, SEC62, COLQ, KIF5B, SLC17A5, CCL2, DVL3, ALG14, RPGRIP1, GABRB3, ORC4, DNM1L, PLCB1, CLDN1, STRN, YWHAH, SELE, RASGRP1, GJB1, CEBPD, NEIL1, CMKLR2, KCNQ4, ATG12, STX16, JAG1, SOCS7, CERT1, FBXO5, RAD17, FHL2, CD44, CDH15, IRF1, SUMO2, MYO5B, TNNT1, MCM2, FZD4, RHCG, PPP1R8, KLF9, DACH1, CAND1, ADD2

Column: pcbi.1007652.s003.xlsx-Communities2017_pagetitles-Unnamed_7
Caption: Table containing computed PageRanks of Wikipedia protein pages within the reduced network, definitions of hidden protein connection communities.(XLSX)  Click here for additional data file
Genes (139): EIF3E, MAP1LC3A, PPP1R3A, MMP7, CELA2A, PSIP1, PPP2CA, FZD6, GLB1, PSMD4, UTP18, CCR1, NPR3, ATP6V1B2, CRYAA, AQP6, RNF24, POU4F2, ADAM17, PLCE1, ETV6, RGS2, HBG2, KHDRBS1, PFKFB4, MYCBP2, SH3GL2, PPP1R15A, NEUROD1, MTMR2, ATN1, TUBGCP4, WWP2, CEP170, TMEM229B, VAMP3, PTPRJ, DNAJB6, CD59, FOXA2, TINF2, KLRB1, KIF3A, DNMT3B, HNRNPL, AP4M1, HIF3A, SPTBN4, ERCC3, ITGB7, CUL5, HES1, ORM1, SOX12, SLC19A2, EGR2, RGS12, BRCA1, ADH4, NXT1, HESX1, COTL1, KCNH2, AKAP8, SRSF11, MAML1, PAX1, BCAR1, KDELR2, DTNB, CALCRL, DLX6, HLA-A, CCNG1, SLX4, STRIP1, POLE2, PRMT1, MMP3, ELOC, CLIC6, KLF11, LPAR1, GDF3, CYP2A6, STARD5, UXT, OSR1, UBE2L3, HPS4, IRF6, EPAS1, PEX26, ARL1, POLR2B, CLDN5, IGFBP2, APOBEC3H, GEMIN8, PIK3R2, DLG2, SNX2, BAIAP3, FRS2, MDM4, GNA12, MCM4, CEBPA, LRRC7, BMPR1B, TBX2, MTA2, SMARCA2, UPF3A, ZFYVE16, S100A6, GATA4, SLC30A1, CDH4, KLK5, HDAC7, FAM20A, ANAPC7, PCSK4, MYH9, FOXO1, RAP1GAP, RSPO3, RBM8A, TRPV1, DAAM1, ERN1, EPS8, RAB23, CCL3, SYN3, OTUB1, ERBB4, COPS6

Column: pcbi.1007652.s003.xlsx-Communities2017_pagetitles-Unnamed_8
Caption: Table containing computed PageRanks of Wikipedia protein pages within the reduced network, definitions of hidden protein connection communities.(XLSX)  Click here for additional data file
Genes (121): CCL4, PGM1, ARL3, ITPKB, APOBEC3F, MMP10, C1D, LPAR3, KCNJ1, TRPC5, HOMER1, GPSM2, KCNE1, SRSF4, EIF2S1, SNAP23, TNPO2, SGCG, CHEK1, CPA3, FGF10, EIF6, PTPRS, AKAP9, MAP4K1, CLCN3, CLDN6, TWIST2, PTK6, ADH1B, HBG1, ATP2A1, PNPLA3, HNRNPR, CUL2, KIF1B, ADAMTS4, GFRA3, EZH2, LDB3, SRPK2, GNAZ, MCM6, ADAM22, SH3GL3, SOX13, TRPV6, PPP2R1A, RAB9A, EIF4B, RAC1, REV1, BACH1, GDF5, DLG5, USP8, UTP15, FOXK2, SEC23B, SS18, ATF6B, KLF15, PLA2G4A, YY1, MED4, NLRP3, ARL6IP4, PAX3, NEUROD2, IL2RA, GTF2H4, WWP1, SPRY4, MARCKSL1, POLR3C, CDC6, PER2, RNF14, GNAQ, GAB1, UBE2B, RASSF9, INPP5D, MSH6, NOX3, SERTAD1, IGFBP4, HLA-B, PRCP, CYP2D6, MMP9, SFPQ, LRP6, RIPK2, CTTNBP2NL, CELA1, FANCG, FXR1, FLI1, SCP2, PIGT, CHD3, SEMA3A, BUB1, CLEC2D, AP2B1, CAMK4, AXIN1, COPS7B, POLR2K, DNMT1, GLRB, CBFB, MLH3, MAP2K1, AMELX, IRF7, HSD17B4, SNX17, ADRM1, RAB3A

Column: pcbi.1007652.s003.xlsx-Communities2017_pagetitles-Unnamed_9
Caption: Table containing computed PageRanks of Wikipedia protein pages within the reduced network, definitions of hidden protein connection communities.(XLSX)  Click here for additional data file
Genes (96): ADAM12, KLK14, SS18L1, ADAMTS2, CTCF, FILIP1, SPTBN2, PON1, RGS16, PSEN2, SH3KBP1, CEP68, PEG3, PTBP1, CTTNBP2, FOXN1, TUBGCP5, FANCF, SGCA, SOX21, RIPK1, HOMER3, PLD2, KIF5A, TRIM5, PEX3, COPS8, PES1, RYR3, PPP2R3B, CREB3, LILRA3, MMP11, GTF2F2, TRPV4, CLIC1, KCNE2, TRPC6, MNAT1, DOC2A, EPHB3, SEMA4C, UBE2N, ATP6V0A4, ERCC2, POLR2A, ORC5, ARF6, E2F1, TOP3A, SLC14A2, PTPRR, NCOA6, NPR1, TAOK2, VAMP4, MAD2L1, MSH2, MAGOH, EIF3F, IRF8, SNW1, CCT6A, PSMD2, KCNJ16, HNRNPA2B1, SPDEF, IFNAR2, AKAP10, RANBP1, S100A7, ORC1, PAX7, PCK1, HPS5, HSPA9, CLDN7, FGF7, RECK, SH3GLB1, GNAI1, KHDRBS3, EIF1AX, GABARAPL2, ALOX12, RAMP3, CLEC1B, NOD2, CAMKK2, HLA-DRB1, RASA3, SNX4, GJA8, AKR1C3, IGFBP7, CDC5L

Column: pcbi.1007652.s003.xlsx-Communities2017_pagetitles-Unnamed_10
Caption: Table containing computed PageRanks of Wikipedia protein pages within the reduced network, definitions of hidden protein connection communities.(XLSX)  Click here for additional data file
Genes (81): KLK2, CREB1, ATG7, PDZK1, PDCD10, ELK3, PAX4, NRF1, RCC1, TAF9, AKAP13, POLR2E, SPTAN1, LRP5, SOX3, MAP3K2, IFNAR1, CARD11, SLC14A1, MCM7, NPHP1, TRIM9, S100A11, EIF3B, NRIP1, APLP1, CDH5, QKI, PRDX4, SNTB2, TNRC6B, IL1RAP, RBPJ, SMN2, MMP26, TRIM23, ORC3, USP9X, EPS15, IL17RB, EFEMP1, STAT1, BCL11A, CAMK2B, PFKFB2, BUB3, CLDN2, GTF2H2, PTPA, KCNH1, SEMA4D, PEX10, TAL1, TOPBP1, HLA-DRA, KLF8, APOBEC3G, HADHB, TRPC4, SMARCC2, GRAP, BRCA2, TRPV3, PRKCG, TOP1, TPX2, SNX5, RUVBL2, BMAL2, GDF2, GUCY1B1, COPS7A, UBE2A, SCARB1, FCER1A, EIF2S2, FOXK1, FGF1, FANCA, HPS3, KCNJ4

Column: pcbi.1007652.s003.xlsx-Communities2017_pagetitles-Unnamed_11
Caption: Table containing computed PageRanks of Wikipedia protein pages within the reduced network, definitions of hidden protein connection communities.(XLSX)  Click here for additional data file
Genes (75): GABARAP, ATP2B4, HNF1A, TNFRSF9, TRIM29, NDUFS1, BLOC1S2, SERPING1, PCSK9, SHC3, POLR2C, SMARCE1, HLA-DRB5, KCNJ10, ABCA1, SOX5, RCOR1, PFKP, FBLIM1, CDC37, VPS29, ETV1, SALL4, DSN1, PEX5, PPP2CB, IGFBP5, TOLLIP, SMURF1, HBQ1, NUTF2, PARP2, ORC2, VPS4A, ORC6, PLK3, VTI1A, CNKSR2, CAPN1, CFAP91, DSC1, CTDP1, TIMP3, HEY1, IFNA2, BCL10, MARCKS, MAP3K4, TXNIP, TUBGCP6, PAX5, UBE2V1, IGF2BP3, NPR2, MYOM1, INHBB, FOXM1, PMS2, MEN1, ABCA4, GRAP2, RIMS2, ARL2, YPEL3, RCC2, FERMT2, SYT7, APOBEC3C, RRAS, AKAP4, TRPM7, HSP90B1, CACNB1, TMEM59, CDH2

Column: pcbi.1007652.s003.xlsx-Communities2017_pagetitles-Unnamed_12
Caption: Table containing computed PageRanks of Wikipedia protein pages within the reduced network, definitions of hidden protein connection communities.(XLSX)  Click here for additional data file
Genes (53): DLGAP5, VTI1B, BCL2L11, SEMA6A, KCNA6, TPM1, MNX1, PARP4, NOS1, POLR2J, CACNB4, ARHGDIB, HRAS, DNAJC5, FANCE, CLSPN, EHD1, EIF2AK3, PFKM, PIAS3, RIMS1, TRPM3, OSTM1, TUBGCP2, QNG1, SMARCC1, PSME3, DLX3, MED13, GABPA, PALM2AKAP2, SYT1, TRIM68, SOX10, AHSA1, LIN7A, ZW10, ARL4D, EEF2K, ALDH2, EIF3K, PARP1, FOXP1, PPP2R1B, SNAPIN, RAC2, NCOA5, EIF4EBP1, PAX8, CHTF18, MAP3K1, KAT2B, UBE2D3

Column: pcbi.1007652.s003.xlsx-Communities2017_pagetitles-Unnamed_13
Caption: Table containing computed PageRanks of Wikipedia protein pages within the reduced network, definitions of hidden protein connection communities.(XLSX)  Click here for additional data file
Genes (53): CD46, SPIB, WNK1, CELSR1, CDH11, PFKL, ACTL6B, EZH1, AP1S1, APOA2, ST7, STX1B, KCNA10, ETHE1, CYP4F11, AKAP6, TRPM1, CXCL9, SYT11, TRIM28, TESK1, KRT80, ATF3, ABCD3, BSCL2, FOXO3, ZWINT, ACVR1C, PAX9, STX1A, MAP3K3, EIF3I, TYROBP, ARL4A, FGD1, TRIP13, MRE11, PPP2R5C, MCOLN3, TCIRG1, HLA-DQA2, LMO2, RGPD5, SOX9, TDP2, UBE2E1, FANCI, APEX1, NELL2, CACNB3, TUBGCP3, PAXIP1, TGFB1I1

Column: pcbi.1007652.s003.xlsx-Communities2017_pagetitles-Unnamed_14
Caption: Table containing computed PageRanks of Wikipedia protein pages within the reduced network, definitions of hidden protein connection communities.(XLSX)  Click here for additional data file
Genes (44): UBE2D2, DCTN1, NEDD4L, ANAPC1, MALT1, PEX13, TP73, KRIT1, SMURF2, CALM2, WRNIP1, KCNQ5, THY1, SIN3B, PPP2R5B, SNAP29, CLSTN1, FOXA1, TRIM24, AKAP3, PRDM2, ARF4, OLR1, KRT83, TMEM106B, SMARCD1, BLOC1S6, RAB1A, SORBS1, MUTYH, SNAI1, ATF6, CACNA2D1, FGF8, XRCC1, RANGAP1, VAV1, KNL1, EIF3A, MAPK10, KCNJ6, NELL1, LMX1A, MCOLN2

Column: pcbi.1007652.s003.xlsx-Communities2017_pagetitles-Unnamed_15
Caption: Table containing computed PageRanks of Wikipedia protein pages within the reduced network, definitions of hidden protein connection communities.(XLSX)  Click here for additional data file
Genes (34): P2RX7, PTPRM, KCNJ15, KIF1C, F2RL3, INHBA, IKBKB, MAP3K10, SLC2A2, RAP2A, HAMP, EIF3J, PEX14, UBE2M, ING5, CADPS, TRIM33, XPO5, KRT81, ACTR1A, DNM2, SMARCA4, RAB11FIP1, PPP2R5A, BMPR2, STX12, EFHC1, SYNCRIP, WNT1, MINK1, HLA-C, PCDH11X, FOXC2, CFHR5

Column: pcbi.1007652.s003.xlsx-Communities2017_pagetitles-Unnamed_16
Caption: Table containing computed PageRanks of Wikipedia protein pages within the reduced network, definitions of hidden protein connection communities.(XLSX)  Click here for additional data file
Genes (29): RPH3A, HNRNPA1, ACVR1, ATF7, PEX6, KRT86, MAP3K8, INHA, PNRC1, DCTN2, TRIM3, ITGA10, CXCL13, EIF3D, RIGI, RAB25, SMC1A, G6PC1, LIN7C, PCDH11Y, STX10, RBPMS, BCL2, NISCH, PARD3, MYOZ1, RRM2B, RFC2, CAMK2G

Column: pcbi.1007652.s003.xlsx-Communities2017_pagetitles-Unnamed_17
Caption: Table containing computed PageRanks of Wikipedia protein pages within the reduced network, definitions of hidden protein connection communities.(XLSX)  Click here for additional data file
Genes (28): TRIM31, MYPN, SMC3, COX5B, UGCG, MAP3K7, KPNA4, PTPRB, NEO1, ACAT2, PTPRC, GPR37, IFIH1, STX5, KCNJ12, ULBP1, MECOM, CEBPE, CAMK2A, EIF4G2, SH2D3C, BARD1, MAP4, RABAC1, GDF11, KCNIP2, CADPS2, RFC4

Column: pcbi.1007652.s003.xlsx-Communities2017_pagetitles-Unnamed_18
Caption: Table containing computed PageRanks of Wikipedia protein pages within the reduced network, definitions of hidden protein connection communities.(XLSX)  Click here for additional data file
Genes (26): ITGB1, ACOX1, ACVR1B, RABEP1, BTG1, GDF10, CEBPG, ARVCF, RAD21, SORBS2, DHX58, HLA-G, KPNA3, SPG21, WNK3, KRT85, MAPRE2, KCNE3, FCER2, DYNLL1, RFC5, MAP3K13, YKT6, EYA2, CDK5RAP2, TRIM27

Column: pcbi.1007652.s003.xlsx-Communities2017_pagetitles-Unnamed_19
Caption: Table containing computed PageRanks of Wikipedia protein pages within the reduced network, definitions of hidden protein connection communities.(XLSX)  Click here for additional data file
Genes (23): MAPK14, STX2, RPS6KA1, NEK9, KLF13, NDRG2, AGXT, CEP152, SCARB2, NFYC, ANKRD1, TRIM63, CEBPB, AFG3L2, MAP7, MAP3K11, RNF8, KCND3, ULBP2, TRIP10, NLRX1, PCLO, DDX11

Column: pcbi.1007652.s003.xlsx-Communities2017_pagetitles-Unnamed_20
Caption: Table containing computed PageRanks of Wikipedia protein pages within the reduced network, definitions of hidden protein connection communities.(XLSX)  Click here for additional data file
Genes (17): ADAMTS13, RPS6KA4, MAPKAPK2, NLRP7, IFITM1, CTNND1, CRKL, PRKDC, SYTL1, MAP3K5, KCNA4, STX6, ZNF423, CD40LG, TRIM37, MAP6, LHX3

Column: pcbi.1007652.s003.xlsx-Communities2017_pagetitles-Unnamed_21
Caption: Table containing computed PageRanks of Wikipedia protein pages within the reduced network, definitions of hidden protein connection communities.(XLSX)  Click here for additional data file
Genes (11): CD4, RFX6, MCL1, RAB11FIP5, MAP1B, MAPK11, KCNMB4, AIM2, SH3RF1, ERAP1, PSTPIP1

Column: pcbi.1007652.s003.xlsx-Communities2017_pagetitles-Unnamed_22
Caption: Table containing computed PageRanks of Wikipedia protein pages within the reduced network, definitions of hidden protein connection communities.(XLSX)  Click here for additional data file
Genes (13): PIK3R1, DAB2IP, GADD45B, MAP1A, PYCARD, SART3, TRAF6, PRIMA1, KCNN2, IFI16, BCL2L2, PPP1CC, RPS6KA3

Column: pcbi.1007652.s003.xlsx-Communities2017_pagetitles-Unnamed_23
Caption: Table containing computed PageRanks of Wikipedia protein pages within the reduced network, definitions of hidden protein connection communities.(XLSX)  Click here for additional data file
Genes (12): NLRP10, AHNAK, MAPK13, RNF40, GAB2, LILRB1, TOP2B, CLTC, PPP1CB, PLCG2, NFKBIE, NCK1

Column: pcbi.1007652.s003.xlsx-Communities2017_pagetitles-Unnamed_24
Caption: Table containing computed PageRanks of Wikipedia protein pages within the reduced network, definitions of hidden protein connection communities.(XLSX)  Click here for additional data file
Genes (12): VDAC1, CD14, NLRP1, SYT2, PAK1, PJA1, NKX3-1, PLK1, KCNN4, EGFL7, PPP1R2, ZFP36

Column: pcbi.1007652.s003.xlsx-Communities2017_pagetitles-Unnamed_25
Caption: Table containing computed PageRanks of Wikipedia protein pages within the reduced network, definitions of hidden protein connection communities.(XLSX)  Click here for additional data file
Genes (11): GSTP1, CDC23, CD53, SYT9, PVR, NLRC4, CBLC, PPP1CA, MAP2K6, FOSL1, KCNMB2

Column: pcbi.1007652.s003.xlsx-Communities2017_pagetitles-Unnamed_26
Caption: Table containing computed PageRanks of Wikipedia protein pages within the reduced network, definitions of hidden protein connection communities.(XLSX)  Click here for additional data file
Genes (9): LAMTOR3, PTPN7, KCNB1, COP1, CD151, XBP1, ABL2, VEZT, PCNT

Column: pcbi.1007652.s003.xlsx-Communities2017_pagetitles-Unnamed_27
Caption: Table containing computed PageRanks of Wikipedia protein pages within the reduced network, definitions of hidden protein connection communities.(XLSX)  Click here for additional data file
Genes (11): CD37, CDC25B, HK2, PLAAT3, PTPRF, RNF41, PTK2B, CEP63, NELFA, KCNAB2, MAP2K5

Column: pcbi.1007652.s003.xlsx-Communities2017_pagetitles-Unnamed_28
Caption: Table containing computed PageRanks of Wikipedia protein pages within the reduced network, definitions of hidden protein connection communities.(XLSX)  Click here for additional data file
Genes (9): FOXP3, MAP2K4, PPBP, LRRK2, DTX1, CHUK, RHOA, KCNA2, NCK2

Column: pcbi.1007652.s003.xlsx-Communities2017_pagetitles-Unnamed_29
Caption: Table containing computed PageRanks of Wikipedia protein pages within the reduced network, definitions of hidden protein connection communities.(XLSX)  Click here for additional data file
Genes (13): NODAL, SUPT5H, MAP3K20, UCP3, NMI, APAF1, RNF7, E2F2, ARHGEF7, IKBKE, MAP2K7, KCNIP4, CD8A

Column: pcbi.1007652.s003.xlsx-Communities2017_pagetitles-Unnamed_30
Caption: Table containing computed PageRanks of Wikipedia protein pages within the reduced network, definitions of hidden protein connection communities.(XLSX)  Click here for additional data file
Genes (9): GZMB, CD28, KCNA3, GRB10, PJA2, CDKN1B, PTPRK, TERF2IP, MAP2K3

Column: pcbi.1007652.s003.xlsx-Communities2017_pagetitles-Unnamed_31
Caption: Table containing computed PageRanks of Wikipedia protein pages within the reduced network, definitions of hidden protein connection communities.(XLSX)  Click here for additional data file
Genes (11): GADD45A, SCRIB, FGL2, KCNA5, UCP2, RCHY1, CDC25A, CTLA4, SHOC2, EEF1B2, CARD10

Column: pcbi.1007652.s003.xlsx-Communities2017_pagetitles-Unnamed_32
Caption: Table containing computed PageRanks of Wikipedia protein pages within the reduced network, definitions of hidden protein connection communities.(XLSX)  Click here for additional data file
Genes (6): CD27, CRHBP, KCNE4, DFFA, GADD45G, NOL3

Column: pcbi.1007652.s003.xlsx-Communities2017_pagetitles-Unnamed_33
Caption: Table containing computed PageRanks of Wikipedia protein pages within the reduced network, definitions of hidden protein connection communities.(XLSX)  Click here for additional data file
Genes (6): CBLL1, CARD9, PLSCR1, ABI1, TNFRSF4, NFATC1

Column: pcbi.1007652.s003.xlsx-Communities2017_pagetitles-Unnamed_34
Caption: Table containing computed PageRanks of Wikipedia protein pages within the reduced network, definitions of hidden protein connection communities.(XLSX)  Click here for additional data file
Genes (6): FGF21, AKAP5, SKP2, UQCR10, MARCHF7, ANLN

Column: pcbi.1007652.s003.xlsx-Communities2017_pagetitles-Unnamed_35
Caption: Table containing computed PageRanks of Wikipedia protein pages within the reduced network, definitions of hidden protein connection communities.(XLSX)  Click here for additional data file
Genes (6): FBXW11, UQCRFS1, RNF11, PRDM16, FMNL2, NFAT5

Column: pcbi.1007652.s003.xlsx-Communities2017_pagetitles-Unnamed_36
Caption: Table containing computed PageRanks of Wikipedia protein pages within the reduced network, definitions of hidden protein connection communities.(XLSX)  Click here for additional data file
Genes (6): CD19, BOLL, RNF25, MT-CYB, SRGAP2, ARHGAP31

Column: pcbi.1007652.s003.xlsx-Communities2017_pagetitles-Unnamed_37
Caption: Table containing computed PageRanks of Wikipedia protein pages within the reduced network, definitions of hidden protein connection communities.(XLSX)  Click here for additional data file
Genes (5): MID2, PPM1B, BCAM, UQCRB, AZGP1

Column: pcbi.1007652.s003.xlsx-Communities2017_pagetitles-Unnamed_38
Caption: Table containing computed PageRanks of Wikipedia protein pages within the reduced network, definitions of hidden protein connection communities.(XLSX)  Click here for additional data file
Genes (5): PIM1, RNF111, KIT, ERBB3, UQCRH

Column: pcbi.1007652.s003.xlsx-Communities2017_pagetitles-Unnamed_41
Caption: Table containing computed PageRanks of Wikipedia protein pages within the reduced network, definitions of hidden protein connection communities.(XLSX)  Click here for additional data file
Genes (5): SND1, CD22, COX17, LNX1, KAT5

Column: pcbi.1007652.s003.xlsx-Communities2017_pagetitles-Unnamed_46; pcbi.1007652.s003.xlsx-Communities2017_HUGO-Unnamed_46
Caption: Table containing computed PageRanks of Wikipedia protein pages within the reduced network, definitions of hidden protein connection communities.(XLSX)  Click here for additional data file
Genes (5): PDE4A, CKS1B, LILRB2, RNF4, DAPK3
